Gene lists read by software from the paper's tables and supplementary files (Rummagene). Names were converted to human gene symbols, whatever the organism studied; row order is not kept.

Genes (6): SP2, SP6, SP3, SP1, SP4, SP5
Column: mmc2.xlsx-Legend-Tab
Caption: Supplementary Proteomics Tables 1–6

Paper: PMC8113725
